Source: Rummagene, which extracts columns of genes from supplementary tables. Genes are given as human symbols even where the study used another organism, and not in the table's order.

Genes (1164): C7, GSDMA, KRT76, ALDOC, ANTXR2, SYT7, ASS1, CNNM4, PGLYRP2, AHSG, COLEC10, F11R, MVP, DPP4, TSPAN14, EPS8, MYH8, CFHR5, QSOX1, RSU1, TIMP1, RAP2B, CD53, PODXL, ARRDC1, SERPINA7, PLS3, SPRR2A, CCT3, RAP1B, SULF1, RAB13, KRT2, GYPC, ACTR3, CDC42, KRT36, MPP1, PKM, PROS1, ACTBL2, KPLCE, SERPINA1, APPBP2, HBD, SLURP2, KRT6C, S100A16, BTD, A2M, WFDC2, AFM, PSMB1, KRT80, KRT14, APEX1, SCGB1A1, PDIA3, DNM1L, MYH2, ARAP1, SEPTIN2, CYP2C9, GNAI3, CAMP, CD14, ACAN, RRAS2, LYPLA1, CYP4A11, VCAM1, GNB2, CD63, SLC44A2, SULT1A4, COL6A2, MMRN1, LCE3A, ACTR2, NCCRP1, STOML2, PRDX6, AHNAK, RBKS, AZGP1, EIF5A2, WDR1, SERPINB6, TMSB4X, ATP2A2, CDH12, IDH2, PSG3, CFHR2, PCSK9, VNN1, RHOA, CFL1, PGRMC1, AGR2, DERA, PNPLA8, ITM2B, AADAC, APOC4, F11, ITGA6, SRI, KRTAP9-2, SDCBP, LMNA, EIF4A1, PRG4, TPM1, CPB2, RHCE, CRP, CNDP1, GPX3, CDH5, NR0B1, HLA-DRB1, OR6F1, DNAJB12, HSPA1B, HGFAC, RAC1, USP17L5, SERPINF2, IGF2R, EMD, HSPG2, FGFBP2, CSN2, SCGB1D2, PGK1, C2, MGLL, CAP1, TTYH3, ARPC2, KRT6B, DDT, SPARCL1, RPS10-NUDT3, CETP, FLNB, NT5E, CPVL, PTPN6, MYO1G, PON1, PLPBP, KRTAP2-1, NME1-NME2, GNG5B, PSMA2, ASL, THBS4, LYPD3, CKB, NCAM2, SELENOO, KRT85, NID1, CHL1, PF4V1, DSG1, CST3, SELENOP, FKBP1A, CALML5, CA4, DBNL, CALM1, ARHGEF9, PEBP1, GNAZ, KRTAP1-4, UBR4, DAPK1, CDY1B, CYFIP1, CSK, DSC3, IGF2, HSPA5, PTBP1, GKAP1, FSTL1, OLFM4, PGAM1, PROC, NUCB1, COL6A1, RAB1A, ADGRG6, INF2, ATP1A1, FBN1, ICAM2, PTPRG, APOA1, CD44, ACTC1, MYCT1, RASA3, RIDA, MYL11, SERPINB2, PTPRJ, ATP6V1A, LY6G6C, KRT86, PTTG1IP, ERCC2, APOC3, PKP1, PCSK6, CCDC150, HLA-B, CRTAC1, SBSN, PSMD13, KRT83, PRSS3, NAP1L1, SLC44A1, NME3, INHBC, ANGPTL6, EFCAB14, H1-4, CFHR4, NCAM1, TGM1, CCPG1, ANXA4, CRISPLD2, C4BPA, LAMA2, SERPINB1, MUC16, UBA1, PARK7, CDH13, MASP1, C8G, DPYSL2, CLIC1, CEP72, SEMA4B, KRT4, TWF2, BPIFB4, GLIPR2, MEGF8, FHOD1, CTTN, YWHAE, TGM5, CSF1R, KPNB1, LBP, GRIP1, GNAQ, COL15A1, ECM1, EHD1, MTHFD1, VCAN, ADD2, GSR, NUCB2, PANX2, CLEC3B, PLG, CD248, MASP2, LCN1, GCA, GRB2, F12, GSN, ANXA7, FGL1, ARG1, EEF1A1, FHAD1, SCUBE1, ALDH9A1, AOC3, ADAMTSL4, SERPINA5, S100A2, TRIM16, AK2, SERPINA4, GC, ITGB2, ADH1B, NEXN, LUM, OSBPL7, ADIPOQ, C1QB, HSPA6, MME, C4B_2, TUBA4A, POF1B, OVGP1, UGP2, YWHAQ, CYP3A4, IDE, HSPD1, ENO3, GLO1, INHBE, HSP90AA1, KRT33B, IL1RAP, S100A7, FCGR3B, KRT19, CYP2A6, FN1, PPM1M, RALB, RBP4, HLA-A, HMCN2, NRGN, LCN2, DDX46, SPRR1B, EXOSC6, ADGRF5, KRT37, BLTP2, MTTP, GPLD1, PRPS1, ATRN, LASP1, LCAT, LOC102723407, TUBB8, FGB, DPEP2, HP, GDI2, OLA1, APOB, PGM1, RUNDC3A, PARVB, CCT6A, RPLP1, SMIM5, PTPRB, NHERF2, SLC1A5, CD109, PSMB4, LGALSL, PLXNA4, KRTAP3-1, PTX3, POSTN, KRTAP13-4, FCGBP, LCP1, HNRNPK, ZNF267, C1QC, UBA6, MOGS, FLG2, APOA2, RHAG, NUCLEOLIN, KRTAP13-1, F7, PSMA4, SPTBN1, DTD1, FABP5, APOL3, VCP, CPSF3, HPSE, RPSA, CDSN, ANK1, AASS, GPRC5C, MYL12A, C8B, RAB11B, MDH2, SERPIND1, ALKBH7, DEF6, AFTPH, ITGA2, TGFBI, FLNA, PLBD1, COLEC11, PSMA6, CBR1, C1R, USF3, KRTAP3-2, ILK, HPS5, VTN, DMBT1, MPIG6B, CORO1C, FERMT3, MYH7, PCYOX1, ORM1, F8, IL36RN, SEMG1, PLEC, LRBA, LPA, ERP44, CALR, LDLR, NCKAP1, ENO2, NR1D1, C4BPB, SERPING1, SSC5D, OLFM1, CLU, TFRC, CD36, SLITRK4, SFN, RPL11, ALDH16A1, ERBIN, ATP2B4, PRSS1, CFH, PRKDC, KCTD12, CTSD, PKD1, A2ML1, PKHD1L1, GGH, DYNLL1, KRT32, TPM3, HPX, GNG2, ENTPD7, EXTL2, APOH, KPRP, KRT71, SPTB, APOF, TGM3, SERPINA11, LGALS3BP, RNH1, STXBP3, EPB41, HK1, F9, BLMH, KALRN, UNC13B, ITGA2B, DSC1, GLRX, CYB5A, ARHGAP18, CES1, DBI, SOD3, CPA4, SOD2, PDIA4, ITGA1, TPP2, CD151, SERPINA10, KRTAP1-1, ICAM1, HRNR, PRDX1, RAB8B, RASSF4, PRTN3, CFHR1, MUC6, TFPI, EPB42, PLEK, LYVE1, SERPINB8, ARSL, FETUB, CD47, ALDOA, RAB5C, COL18A1, FBLN1, PMEL, CYP3A5, TUBA3C, PRKAR1A, CFI, CPNE1, RDX, MMP9, GNB1, COL1A1, PSMB9, PYGM, GP1BA, SPP2, DEFA1B, CDC42BPB, FYB1, CNTN1, CYP1A2, CRISP3, PEPD, HSPA8, TMC4, CALD1, CPN1, VWF, ACKR1, AZU1, LY96, APOA4, CD59, LAMA1, HMCN1, S100A14, F13B, GK, C1RL, SERPINA6, KRT72, KNG1, KRTAP4-4, BST1, COG4, ORM2, COL4A2, CEMIP, SERPINA3, CAPNS2, CAPN1, CPAMD8, FAM151A, TF, KRT23, KRT17, IDH3B, VCL, C9, CAB39, NDUFC1, CD226, CP, CD93, S100A4, B2M, HAPLN3, KRT9, TYMP, KRT8, KIF2A, MUC17, C4A, MYH13, CPT1B, ADH1C, VNN2, HBA2, F13A1, SARAF, CD37, FLNC, ATRIP, PDCD6, UBB, ARF4, ACTG1, ANPEP, COL4A1, PEF1, LORICRIN, PSMB8, SMIM1, ST3GAL6, CORO1B, ADAM10, EEF1G, RAB27B, CALML3, UBE2N, CR1, PLTP, SKAP2, PON2, RAB10, HSPB1, HRG, SDC1, APMAP, CYBB, BNC2, S100A9, ANXA3, ASPSCR1, JUP, NOTCH2, CNDP2, VIM, MLF2, BPIFA1, AKR7A2, BPIFB1, PIP, KRT10, SRC, SFTPB, AKR1A1, ITGAM, EPPK1, GDE1, FHL1, APLP2, TNC, MPO, STXBP2, PZP, F2, LAP3, CLPX, FTCD, EPX, SLC7A1, APOC1, PLEKHG4B, BAIAP2L1, SERPINF1, ADD1, CAT, IQGAP1, MICALL2, CPNE3, AGT, SVEP1, PPP2R1A, MAN2A1, H3-3B, PRDX2, ST13, PROCR, S100A12, SERPINB5, HYOU1, STOM, NELL1, CAPG, APOL1, GLRX3, MFGE8, SLC25A5, LYPLA2, HSP90B1, APOA5, GNA13, SOD1, DMKN, AMIGO1, ICOSLG, LRRC15, TAGLN2, DDX23, EPHX1, C5, SPON1, SLC2A1, CLTC, KRTAP13-2, PPIA, SERPINB3, TALDO1, PTPRA, HPCAL1, NRP1, LRG1, ANGPT1, CKM, HAL, MAPRE2, RASGRP2, CNN2, UNC13C, PSMA3, TUBB1, ACTR1A, APCS, TXN, CCT4, ADH5, KLHL28, ENTPD4, AMBP, RBBP6, NPM1, CD5L, YWHAG, ATP5F1A, ITIH1, ARPC5, HEG1, OIT3, CFP, CCT8, HSD17B6, PPM1J, ANXA6, YOD1, ARF1, ADH1A, RETN, PLA2G12B, EPRS1, IGFALS, RAB29, CR2, CTSG, LAMB1, TKT, TTN, TGFB1, H4C16, ARHGDIB, LTF, SAA4, NRAP, OR52E1, BLVRB, ACTN4, ABCG1, SCGB1C2, CD34, RAB2B, FCGR3A, KRT77, FCN2, PIP4P2, HBG2, CORO1A, STK24, LYN, KRT16, KRT78, MUC2, ACTA1, SPTAN1, TSPAN9, PCCA, GGT1, GPRC5B, CCT2, ALB, LYZ, FLOT2, THBS1, LAMC1, ELANE, TPM4, TCN1, DDX3X, HSD11B1, MTPN, MAP3K15, LGALS7B, YWHAH, RAB8A, C1QA, HABP2, RELN, F5, RPAP2, TNXB, PTPN18, S100A6, ABCA1, BPIFB2, DSTN, NAALADL1, ZNF626, MST1, ARPC3, STX7, CD99, APLP1, ANXA1, GRHPR, DSP, FSCN1, CPN2, TNN, PGD, NID2, STEAP3, ITGB3, SAA2, SMTN, PDIA6, MBL2, EIF3F, H2BC12, ARSD, ALAD, PYGB, PTPRC, MFAP4, GP5, XPNPEP2, PNP, SYNCRIP, TSPAN2, ITIH3, DNAAF1, NSL1, PEAR1, IVL, TOLLIP, ARPC1B, PSMA1, EMILIN1, TMEM33, GOLM1, PLXDC2, ANXA2, KRT31, KRT34, CYP2D7, CYP4F2, GP6, GP9, SND1, MARCO, NIF3L1, LDHAL6B, PDLIM1, PSMA7, S100A8, KRT79, TUBA1B, SLC4A4, ALOXE3, ANXA5, SYNPO2, LAMP2, MYL4, EIF3D, HBA1, KRT13, VN1R5, BAIAP2, SLC4A1, ATP6V1B2, SH3BGRL3, RAB7A, CPS1, SNRPD3, MYH9, ITIH4, PI16, ADAMTS13, GOLGA8J, TTR, GPI, PIGR, CYP2C8, GNAI2, KRT6A, CEACAM8, LAMTOR1, SPRR2E, GYPA, CPSF6, NOTCH3, KLK7, MYL6, SORT1, FCER1G, JCHAIN, ZG16B, PLA2G7, TARS2, LDHB, CAPZA1, GSTA1, TPI1, PDCD6IP, F10, ZNF75A, PTGDS, RAC2, WDR44, GVQW3, ERAP1, LIMS1, IPO4, PTPRZ1, FEN1, CLIC4, HR, TUBA1C, PRR4, TPM2, TGM2, CA1, NHSL3, COL7A1, SH3BGRL2, SFTPD, FGA, ST18, IGLL5, PVR, ARHGDIA, NAPA, AQR, SRGN, APOL2, CD82, ENO1, TUT7, ZPR1, LCN15, EEF2, CD163, FBXO40, CD81, ARPC4-TTLL3, COTL1, XYLT2, FCRL5, CFD, TUBB, MDH1, MUC1, C3, HPR, LDHA, ACTB, SREBF2, FLG, FLOT1, RAB1B, PRUNE2, VTA1, MUC5B, EVPL, ARHGAP15, UNC13D, DIAPH1, GAPDH, STX11, EHD3, COMP, YWHAZ, PHB1, S100A11, GDI1, LSM7, IGFBP3, GGA1, GRN, P4HB, YWHAB, CAPZA2, CA2, CSPG4, HBB, IMPDH2, PFN1, GSTP1, FCAMR, TREX2, AGRN, BANF1, ADH4, G6PD, RAB21, ITGB1, SLC27A5, SLC2A3, SELL, GP1BB, C16orf54, PRG2, ACTN1, SELP, IGF1, PCBP1, VASP, GGA2, PLP2, ATP2A1, RACK1, SRSF3, VASN, MYL1, PPIB, HAPLN1, WRN, SPARC, FGL2, COL1A2, PROZ, EFEMP1, C18orf63, KRT1, YES1, LTBP1, CLPP, SHBG, MIF, FAH, FCN3, SPTA1, ARRB1, P2RX1, SLPI, TTC6, CTSC, C8A, GPX1, PECAM1, SPRR1A, COL6A3, CASP14, ATP5F1B, APOD, C6, GANAB, MSN, ITGA5, CLCA1, BCHE, KRT5, ALPL, STATH, DCXR, NUP155, A1BG, IL36G, MT2A, CSTB, ZNF155, DBH, GSTA2, C1S, GSTO1, SULT2B1, ADCY10, ARHGAP1, ANXA11, LAMB2, GART, FCN1, BIN2, MCAM, SAA1, CDH3, NOTCH1, TUBB2A, TXNDC5, CAVIN2, CLIP1, DMTN, JAM3, TNRC18, SDR9C7, ASPRV1, TUBAL3, CYP2D6, SERPINB12, LAMP1, ALDOB, IDH1, CTSA, PSMA5, FASN, XPNPEP1, SERPINC1, SNX5, PSMB6, ALOX12B, ITIH2, PAPPA, C1orf56, PRKACB, APOM, DCD, CAPZB, ARHGAP45, APOE, LMAN2, ADH7, COL2A1, TUBA8, IGLL1, DOK2, PRKCSH, MYH1, CSTA, ECE1, CPT1C, FABP1, CAPNS1, FGG, FPR1, TUBB4B, PON3, TLN1, KRT20, TCP1, MYH4, BSG, PDCD10, ABI3BP, PSMB5, OGFOD3, IHH, VDAC3, APP, LRPPRC, ZYX, KRT84, ESAM, PSMB2, HLA-C, LRP1, BASP1, HSP90AB1, CD9, PSMB3
Column: 12035_2026_6350_MOESM4_ESM.xlsx-Sheet1-GeneName

Paper: PMC13788100
